Paper: PMC7496839
Gene lists read by software from the paper's tables and supplementary files (Rummagene). Names were converted to human gene symbols, whatever the organism studied; row order is not kept.

Column: FSB2-34-10373.nxml--Primary_antibody_AbI_name
Caption: were undertaken and followed by incubation overnight at 4°C with the primary antibodies Table **2**  Details of antibodies and detection methods usedHSD17B3SOX93 β‐HSDCYP17A1DDX4CL.CASPASE 3Green Fluorescent Protein (enhanced) (eGFP)HSD17B12
Genes (5): HSD17B12, DDX4, HSD17B3, CYP17A1, SOX9
